Gene lists read by software from the paper's tables and supplementary files (Rummagene). Names were converted to human gene symbols, whatever the organism studied; row order is not kept.

Genes (450): RB1CC1, CNKSR3, DENND5A, MICU3, RIPOR3, ZNF586, IRF1, KALRN, TUFT1, ZBTB1, BAMBI, SAMD8, FAM110C, USP38, KLF9, WEE1, GRIN2A, NR1D2, IPMK, RAB30, TSC22D2, CLIC1, GBP2, MBL2, TRIM23, ATP6V1A, ATP2A2, KDM6B, RBM33, ACVR1, SOX5, JAG1, ANKRD50, COX10, USP43, HAND1, MEF2D, CSNK1G1, KRT31, FBXO25, EFNA1, ZNF624, MAGI1, LPAR5, TULP2, RAP1GAP, HSPA12A, UGCG, HR, SIX4, RNF43, PLK2, RNF144B, ANKRD13C, ICOSLG, MPZL2, RYBP, LMTK2, LRP11, NFIB, ZC3H6, SOCS4, RABGGTB, MMD, AFG2A, FOXQ1, ACOT11, GCM1, CD9, ZNF343, SH3BP2, SYDE2, GMEB1, SMAD7, CDON, BICC1, LRRC25, BNIP2, TET2, TBC1D9, HS3ST5, PFKFB3, ZNF844, TCF7L2, TRIM38, ITPR3, GARS1, SNTB1, APOL6, PCK1, MBNL2, TNS3, MYO10, PTPDC1, TRIB1, NFIL3, INHBB, MYL9, YPEL2, NOM1, INPP1, IRAK2, TBL1XR1, GPATCH2, GPR137C, DIAPH2, MYO1E, CREBRF, SRGAP2C, ZSCAN21, CLGN, GNAQ, IER2, EPB41L4B, DISC1, SLC7A1, ZNF100, FAM169A, STK17A, HYCC2, FAM241A, CDK17, TSC22D1, ZNF852, ATOH8, PRAG1, SLC19A2, ZNF431, ANKRD12, VAMP2, RIOK3, RNF19A, BMF, PTP4A1, NRP1, CHN2, ZNF627, TOX3, ITPRID2, GPC6, H2AC6, SIK1, SLC25A33, ZNF184, RGL1, WDFY2, SLC2A8, SRF, ZNF548, TMEM135, PARD6B, CCNL1, FAM107B, PTPRH, RALGAPA2, SPRED2, TNFAIP2, ONECUT2, SLC25A25, ASAP1, SPOCK1, PLD6, PPP3CC, PRRG1, TANC2, CAVIN2, ZNF136, CHKA, ZNRF3, ZNF626, MTERF4, BICDL1, CXXC5, ZNF460, TPM4, SH3RF1, AKAP10, SDC4, NCOA4, SLC38A2, SPATS2L, SLC23A2, ITGA1, PDE4D, ERBIN, CLCF1, MRC2, REST, VNN1, SLC20A2, ELF4, SIPA1L2, ITPRIP, OPTN, EPS8, KRCC1, SPIRE1, LIPG, ADGRG3, SEC14L4, MPZL3, ATF7IP2, SOWAHC, ZNF57, CCDC68, AFF4, ALDH1B1, CHD9, SOS1, ZFP36L2, LNX2, UBASH3B, KRT17, KLF3, MAG, FAM171A1, ZBTB10, SHB, YARS1, GNAI1, GRPEL2, TLE3, UTP15, CPEB4, LINS1, ZBTB37, STX3, TNS1, PEX13, TAB3, PELI1, SH3D19, BHLHE40, SH3BGRL2, ZNF680, FILIP1L, ADM2, NIPA1, FAM222B, ADPRM, KBTBD2, MTBP, CCDC59, UBE2H, CCDC50, ZFP36L1, ATXN7, INAVA, HSPA4L, LDLRAD4, FAM20A, ANKRD33B, OVOL1, ENC1, SLC12A4, OGA, SH2B3, RHOB, ARID4B, CCSER2, DLC1, PAPOLG, OSER1, CCNJ, TRPV4, MBP, ZBTB6, LRCH1, POU2AF1, NBPF1, ZNF609, FAXDC2, CDC14B, ZNF441, BNIP1, CERS6, DNAJC12, SMAD9, NABP1, ZNF280C, ZFHX3, ARHGAP32, XBP1, PROSER2, ZNF516, NKAIN1, IRF2BPL, ZC3H12C, TGFBR3, HELQ, HASPIN, MTHFD2, KLF11, CRIPTO, TMEM37, RND1, KLHL21, CCPG1, CAPN3, PLEKHF2, SNX16, IFNLR1, AMN1, STON2, PDE3A, ARHGAP30, TAGLN, IL6ST, NAV2, PRKCB, SLC2A11, TRIM33, ZNF503, MED30, BTBD8, SUSD6, EXT1, SERTAD2, ZBTB4, ZNF398, BEND7, SIAH1, TRNP1, ARID5B, KSR1, DLL4, GSE1, GLIPR1, HIVEP1, GRIN2D, ZNF703, TRPM4, VMP1, GAB2, TARS1, PALM2AKAP2, ETS2, ACBD5, ZNF625, CCR6, SLC44A2, UBE2W, ACTB, KHDRBS3, EAF1, ATF7IP, RIPK4, PPP1R15B, SCARB2, PXDC1, RREB1, ZSCAN12, APOLD1, MAP1LC3B2, NEDD9, LRP8, PLAC8, FERMT2, SCAPER, ZNF117, CMIP, TMEM154, DIXDC1, CBX5, WNK4, LCOR, PROX1, MIDEAS, DRD5, ZNF433, SH3BP4, ISM1, FUT3, RNF150, MAML2, SPTBN1, MLLT10, LONRF3, ZBTB38, ZNF564, YRDC, STBD1, NEUROG2, MBNL1, KLF10, MAP3K8, TMEM169, GTPBP1, ADCY9, BACH1, TRAF4, USP36, CLN5, TET3, CD93, EEPD1, GPRC5C, PHC3, FAM110B, PTHLH, ZNF571, FNDC3B, TCF12, CISH, PRTG, LETM2, ARRDC3, ZNF763, SKIL, TGIF1, GRB10, EPC1, SLC16A9, ANKRD1, TNS2, ROBO1, MED1, CDC14A, EPHA2, DUSP15, SEPSECS, DYRK1A, LURAP1L, CHST15, SEMA3G, S1PR2, MYL12A, TMBIM1, NEXN, MRNIP, FZD7, TULP4, SP3, OSMR, NUDT4, SRPX2, RAPH1, VEZF1, FRMD3, MCC, FAM89A, UVRAG, SH3TC1, H2BC11, IRS1, HRC, ZSWIM4, PIP4P2, ACTN1, MEF2A
Column: 41598_2025_33177_MOESM1_ESM.docx-1-Genes

Paper: PMC12835159
